Source: Rummagene, which extracts columns of genes from supplementary tables. Genes are given as human symbols even where the study used another organism, and not in the table's order.

Genes (243): ABRA, ACE, ADAMTS1, ADAT1, ADTRP, AGRN, AKAP5, AKR1E2, ANK1, ANKIB1, ANKRD13C, ANKRD54, ANTXR2, ARC, ARHGAP10, ARHGAP39, ARHGEF33, ARID2, ARL11, ASTE1, ASTN1, ASXL1, ATP6V0E2, ATRNL1, ATXN3, ATXN7L1, BACH2, BRD9, BRMS1L, BTG1, C16orf96, CA8, CALN1, CAMK2G, CAND2, CBFA2T3, CBFB, CCNG2, CD28, CD99L2, CDH5, CELF1, CENPO, CENPV, CHST3, CNEP1R1, CNKSR3, CNTNAP5, COG3, COMMD1, CPLX2, CREG2, CSNK1D, CTSC, CTTNBP2NL, DCX, DDX49, DGKB, DNAJC7, DPP7, DTWD2, EGR1, ELL, EOGT, ERCC6, ETV1, EXOC5, FAF1, FAM167A, FAM20B, FAM219A, FBLN7, FBXL16, FBXO31, FEM1A, FGD5, FGF14, FNDC3A, FOXO6, FRMD4A, GAB2, GABPB2, GALNT2, GLRA3, GLYR1, GP5, GPR176, GPRC5B, GTF2A1, GTPBP10, HABP2, HARS2, HDAC8, HEBP1, HGSNAT, HHATL, HIF1AN, HIPK3, HMGCS1, HOXB6, HS2ST1, HSPA5, HTR4, IGDCC3, IGSF3, IGSF9, IREB2, JADE3, KATNBL1, KBTBD2, KCNMA1, KCTD11, KDM1A, KIAA1549, KIF26B, KLHDC8B, LAMP2, LAMTOR3, LEMD2, LEO1, LIN28B, LMCD1, LONRF3, LOXL4, LRFN3, LRIT2, LRP11, LRRC55, LRRTM2, LYPD6, LYPLA2, MAP3K14, MAP3K3, MARVELD2, MCL1, MCTS1, METTL24, MGP, MIER3, MIMS2, MMD2, MTMR6, MXD1, MYT1L, N4BP3, NALF1, NAV3, NCOA6, NCOR2, NECAP1, NEURL1, NIPAL2, NMRAL1, NRTN, NSMF, NTMT2, NUDT4, OMP, PAPSS2, PDGFD, PDLIM7, PGBD5, PGS1, PHETA2, PHOSPHO1, PIDD1, PIP5K1C, PLEKHO1, PLXND1, POLDIP3, POP5, PPARD, PPP2R3B, PRLR, PROKR2, PRRX1, PRRX2, PRUNE2, PSMC3IP, PTCHD4, PTPDC1, PURG, RABGGTB, RALA, RALGPS2, RANBP3, RASGRF2, RASSF2, RBIS, RIMS2, RIPOR3, RNF10, RNF152, RPA1, RPRD1B, RSPRY1, RXFP3, SACK1D, SAR1A, SCAMP4, SCG5, SELENOO, SGPL1, SHANK2, SHISA6, SHOC2, SKP2, SLC25A47, SLC7A1, SLC8A3, SLITRK2, SLITRK6, SMARCD1, SNX9, SPART, SRGAP2, SRL, STC1, STN1, SZT2, TADA1, TASL, TBL1XR1, TEAD1, TIMM9, TLCD4, TMEM33, TMPRSS11D, TNFSF15, TSNARE1, UBN2, USP44, VAPA, VCL, WDR37, XKR6, YARS1, ZBTB44, ZCCHC14, ZDHHC6, ZMPSTE24, ZNF618, ZNF76
Column: pgen.1011729.s011.xlsx-Sheet1-Table_S10_The_target_genes_of_miR-132b-5p_and_miR-101-2-5p_were_predicted_by_different_software

Genes (26): ANAPC2, CBFB, CYTH1, GABPB2, KDR, KLHDC8B, MAF1, MYBPH, NAGPA, NDUFS5, NUDT9, PDLIM7, PFDN1, PGA3, PPARD, PTGDR, R3HCC1L, RBBP7, RMI2, SHISA2, SLC16A5, SVBP, SZT2, TBL1XR1, TMC2, TMEM59
Column: pgen.1011729.s011.xlsx-Sheet1-Unnamed_1

Genes (982): AAK1, ABAT, ABCA1, ABI1, ABI2, ABRAXAS1, ABTB3, ACBD3, ACO1, ACVR2A, ACVR2B, ADAM23, ADAMTS20, ADCYAP1, ADGRD2, ADGRL2, ADGRL3, AEBP2, AFDN, AFF1, AGAP1, AGO2, AGO3, AGPAT3, AGPAT5, AHCTF1, AHCYL1, AIG1, AK4, AK5, AKAP12, AKIRIN2, ALDH1A1, ALKAL2, ALX1, AMER2, AMMECR1, AMN, ANGPT2, ANKRD12, ANKRD17, ANP32E, AP1AR, AP1G1, AP1S2, AP3D1, AP3M1, APBA2, APPBP2, APPL1, AQP4, ARHGAP11A, ARHGAP12, ARHGAP20, ARHGAP42, ARID1A, ARID1B, ARID2, ARMC1, ARNT2, ARPP21, ARRDC1, ASAP2, ASB9, ASPH, ASXL2, ATAD2B, ATG7, ATL1, ATP13A3, ATP1B1, ATP2A2, ATP2B1, ATP2B2, ATP9A, ATXN1, ATXN2, ATXN7L1, B4GALT6, BAAT, BACH2, BBX, BCAT1, BCR, BDNF, BICC1, BIRC6, BLOC1S5, BLTP3B, BMAL2, BMF, BMP5, BMPER, BMPR1A, BMPR1B, BNC1, BNIP3, BNIP3L, BPNT2, BRD1, BRINP1, BRMS1L, BRSK2, BTBD8, BTBD9, C15orf61, C17orf58, C19orf44, C2CD2, C5orf24, C8orf34, CACNA2D1, CADM1, CALB1, CALD1, CALML4, CAMK2D, CAMSAP2, CAPRIN1, CAV1, CAVIN2, CBFB, CBLB, CBLL1, CBLN2, CBLN4, CCDC117, CCDC126, CCDC149, CCDC186, CCNC, CCNT2, CCSER1, CD164, CDC42, CDH11, CDH7, CDH8, CDIN1, CDK1, CDK14, CDK17, CDO1, CELF2, CENPP, CEP120, CEP350, CERT1, CFL2, CGNL1, CHIC1, CHMP7, CHP1, CIT, CKAP4, CLASP2, CLDN22, CLIC4, CLINT1, CLSTN1, CMPK1, CNIH1, CNKSR3, CNN3, CNOT2, CNOT6L, CNOT7, CNTN1, CNTN2, CNTNAP2, COL25A1, COX20, CPEB2, CPEB3, CREB5, CREBRF, CRIM1, CRMP1, CRTC1, CTBP2, CTBS, CTDSPL, CTLA4, CTNND2, CUL1, CUL4B, CWC22, CXCR5, DACH1, DCAF7, DCBLD1, DCUN1D4, DCX, DDI2, DDX6, DENND2B, DENND5A, DENND5B, DGKB, DIAPH2, DICER1, DIP2B, DLG1, DLG2, DLG5, DMXL2, DNAH8, DNAJC13, DNAJC6, DNM3, DPY30, DSCC1, DST, DUS4L, DUSP5, DYRK2, E2F7, EBF1, EBF3, EDEM3, EEA1, EGLN1, EIF4E, ELK4, ELMO1, ELOVL4, ELOVL6, EML6, EPB41, EPC1, EPHA3, EPHA5, EPHB1, EPN2, ERC2, ERN1, ESYT2, ETNK1, ETS2, EVI5, EXD2, EXOC5, EXOC6B, EXOG, EYA1, FAM133A, FAM133B, FAM135B, FAM219A, FAM241A, FAM8A1, FAM91A1, FAR1, FARSB, FBN2, FBXO11, FBXO28, FBXO33, FDX1, FEM1C, FGF10, FHL5, FMR1, FNBP1, FNDC3B, FNIP2, FOSL2, FOXG1, FOXK2, FOXN3, FOXO1, FREM2, FRMD3, FRS2, FRYL, FST, FUBP1, FYN, FZD5, G3BP1, GALK2, GAN, GARRE1, GASK1B, GCFC2, GDAP1, GFPT2, GJA1, GLCCI1, GLIS2, GLRA3, GLT8D2, GMFB, GNAQ, GNB4, GNPTAB, GOLGA2, GOLPH3, GOLT1B, GOPC, GPATCH2, GPCPD1, GPD2, GPM6B, GPRC5B, GREB1, GREM1, GRIA2, GRIA4, GRIN2B, GRK5, GRTP1, GTF2A1, GTF2B, GTF2H1, GTF2I, GTPBP1, GUCY1A1, GULP1, GXYLT1, H2AZ1, H3-3A, HACE1, HAT1, HDGFL3, HDX, HECA, HECTD2, HECTD4, HEY1, HGF, HIF1A, HIPK3, HMCN1, HMGA2, HMGB3, HMGCR, HMGN2, HMGN4, HMGN5, HNRNPA3, HNRNPF, HNRNPH1, HNRNPH2, HNRNPK, HNRNPR, HOMER1, HS2ST1, HS3ST5, HSP90B1, HSPA8, HSPD1, HSPE1-MOB4, HTR2A, IDE, IFRD1, IGF1, IGF2BP2, IKZF1, IL1RAPL1, IL6ST, INO80, INO80D, INPP5A, INTS8, IPMK, IPO7, IQSEC1, IRF2BP2, ITCH, ITGA8, ITGB6, ITPK1, ITPR2, ITPRID2, IVNS1ABP, JADE1, JPH1, KAT6A, KBTBD3, KCNA1, KCNA5, KCNB1, KCNH1, KCNJ3, KCNMB2, KCNQ3, KCNQ5, KCTD15, KDSR, KHDRBS2, KIAA0232, KIAA0408, KIAA0930, KIAA1217, KIAA1549L, KIF13A, KIF21A, KIF2A, KIF3A, KIF3B, KIFBP, KLC1, KLF12, KLF3, KLF6, KLHL11, KLHL13, KLHL14, KLHL15, KLHL28, KLHL9, KMO, KMT2A, KMT2C, KPNA1, KPNA2, KPNA3, L3MBTL3, LAMP2, LANCL1, LATS2, LCOR, LEPROTL1, LGALS8, LGR4, LIG4, LIMCH1, LIN28B, LIN54, LIN7A, LIN9, LMO2, LMO7, LRATD1, LRCH2, LRIG1, LRP1B, LRRC10B, LRRC3B, LRRC40, LRRC49, LRRC8C, LRRC8D, LSM11, LSM6, LTV1, MAFF, MAK16, MALSU1, MAMDC2, MAML3, MAP1B, MAP3K19, MAP3K7, MAP3K7CL, MAP7D2, MAPK1, MAPK8, MARK1, MARK3, MBNL2, MCFD2, MCTP1, MDFIC, MDGA2, MEA1, MEAF6, MECOM, MED23, MEF2C, MEI4, MEOX2, METTL8, MFAP3L, MGA, MIER3, MINPP1, MITF, MKLN1, MKX, MLLT3, MMGT1, MMP16, MOB4, MON2, MPP7, MPPE1, MRTFB, MSANTD3-TMEFF1, MSRB3, MSTN, MTCL3, MTF1, MTF2, MTM1, MTOR, MTSS1, MTUS1, MYEF2, MYO5A, MYO6, MYT1, N4BP2L2, NAA50, NADK, NADK2, NALF1, NAP1L1, NAV1, NBR1, NCAM1, NCBP3, NCKAP1, NCKAP5, NCOA3, NCOR1, NDNF, NDRG3, NEBL, NEGR1, NEK9, NETO1, NETO2, NEUROD6, NF1, NFATC2, NFATC3, NFIA, NFIB, NFYA, NHS, NKD1, NKTR, NKX6-2, NLGN1, NOAZFP, NONO, NOTCH1, NOVA1, NPAS3, NPR3, NR2C2, NR2E1, NR2F2, NRG1, NRIP1, NRXN3, NSUN3, NTNG1, NUDCD1, NUDT3, NUDT4, NUFIP2, NUP54, OR4A5, ORMDL1, OSBPL11, OSBPL3, OSER1, OTUD7A, PABIR2, PACS2, PAFAH1B1, PAK2, PALM2AKAP2, PALS1, PAM, PANK1, PAPOLA, PAPOLB, PAQR8, PARD6B, PAX5, PAX6, PAX7, PAX9, PCDH10, PCDH18, PCDH20, PCGF3, PCK1, PCMTD1, PCNP, PCNX1, PCSK2, PCSK5, PDE3B, PDHB, PDPK1, PDS5B, PEDS1, PEDS1-UBE2V1, PELI1, PENK, PFN2, PHACTR2, PHB1, PHC3, PHF20L1, PHF6, PHLPP1, PHYHIPL, PICALM, PIK3CA, PIK3R1, PIK3R5, PITPNB, PITPNC1, PJVK, PLAG1, PLCB1, PLCXD3, PLEKHA7, PLEKHB2, PLPP4, PLPPR1, PLS3, PLXNA1, PMP22, PNPLA8, POLR3G, POLR3H, POU2F1, POU6F2, PPFIA1, PPFIA2, PPM1B, PPM1D, PPM1H, PPP1R12A, PPP1R42, PPP2CA, PPP3CA, PPP3R1, PPTC7, PRDM16, PRDM6, PRICKLE1, PRKACB, PRKAR1A, PRKCE, PROX1, PRRC1, PSD3, PSMA7, PSMG1, PTBP3, PTCH1, PTER, PTGR3, PTN, PTP4A1, PTP4A2, PTPDC1, PTPN14, PTPRD, PTPRG, PTPRM, PTPRZ1, PTRH2, PUM1, PWWP2A, PYGO1, QKI, QSER1, RAB11FIP4, RAB18, RAB23, RAB27A, RAB3GAP2, RAB4A, RAB8B, RABEP1, RALA, RALGPS1, RALGPS2, RAN, RAP1A, RAP2A, RAP2C, RASA1, RASGRF2, RB1CC1, RBM12, RBM25, RBM27, RBPJ, RCOR1, RCOR3, RELN, REPS1, REV3L, RFX3, RGS17, RHOBTB1, RHOT1, RIMKLB, RLIM, RND3, RNF111, RNF19A, RNF20, RNGTT, RORA, RORB, RPGRIP1L, RPL36A-HNRNPH2, RPS6KA5, RPS6KA6, RPS6KB1, RPS6KC1, RRAGD, RRAS2, RREB1, RSBN1, RSBN1L, RSF1, RTN4, RUNDC3B, RUNX1T1, SALL3, SASH1, SBF2, SCAF8, SCML1, SCML2, SCN1A, SCN2A, SCN9A, SCYL2, SDC2, SDHD, SEC23A, SEC24A, SEC62, SEH1L, SELENOK, SEMA3A, SEMA6A, SEMA6D, SEPHS1, SERBP1, SESN3, SETD9, SFPQ, SFT2D2, SGK2, SGMS2, SH3PXD2B, SH3RF3, SHANK2, SHB, SHC3, SHH, SHTN1, SIN3A, SINHCAF, SKI, SKIL, SLAIN2, SLBP, SLC12A2, SLC1A1, SLC1A2, SLC20A2, SLC25A21, SLC25A26, SLC2A14, SLC30A5, SLC30A9, SLC33A1, SLC35F1, SLC38A11, SLC38A2, SLC39A10, SLC44A1, SLC44A5, SLC45A4, SLC4A10, SLC5A3, SLC5A7, SLC6A5, SLITRK3, SLITRK5, SMAD5, SMAP1, SMAP2, SMARCD1, SMARCD2, SMIM13, SMIM14, SMNDC1, SMOC2, SMURF1, SNCA, SNRK, SNX13, SNX16, SOCS5, SOCS6, SORBS2, SOS1, SOX11, SP3, SP4, SPOPL, SPRY1, SPRYD7, SPTLC3, SPTY2D1, SRGAP1, SRGAP2, SRSF1, SRSF2, SSR1, SSX2IP, ST7L, ST8SIA2, ST8SIA4, STAM, STAM2, STARD13, STAU1, STIM2, STK24, STK26, STMN1, STMN2, STOX2, STRAP, STRBP, STRN3, STX7, STXBP5, SULF2, SULT4A1, SUSD6, SVOP, SYCP2, SYNPR, SZRD1, TAB3, TAF2, TBC1D12, TBC1D15, TBC1D22B, TBC1D23, TBC1D9, TDRD15, TDRP, TEAD1, TENM2, TENT2, TEX2, TFDP2, TFG, TFRC, THAP12, THOP1, THRB, THSD7A, TJP2, TLK1, TLL1, TM9SF3, TMEFF1, TMEM170A, TMEM184B, TMEM39B, TMEM65, TMEM70, TMEM74, TMPRSS9, TNFAIP8, TNRC6A, TNRC6B, TOB2, TOP1, TOX3, TP53INP1, TPD52L2, TPR, TRIM2, TRIM33, TRIM71, TRIP11, TRIP12, TRMT5, TRPS1, TSC1, TSC22D2, TSHZ3, TSLIG3B, TSPAN3, TTC6, TTC7B, TUBGCP3, TUBGCP6, TXLNG, TXNL1, U2SURP, UBE2A, UBE2B, UBE2D3, UBE2F, UBE2N, UBE2R2, UBE2V1, UBE2W, UBE3A, UBE4B, UBLCP1, UBR3, UBR5, UGT8, UQCRFS1, USP12, USP25, USP31, USP46, USP49, USP6NL, VAV3, VCAM1, VDAC1, VEGFC, VEGFD, VGLL3, VKORC1L1, VPS26A, VWA8, WAPL, WASL, WDFY3, WDR26, WDR33, WDR7, WEE1, WNK1, WNT2B, XYLT1, YAF2, YES1, YPEL5, YTHDF1, YWHAB, YWHAE, YWHAZ, ZBED4, ZBTB33, ZBTB38, ZBTB46, ZBTB7A, ZBTB8B, ZC2HC1A, ZC3H12B, ZC3H12C, ZDHHC17, ZDHHC6, ZFAND6, ZFHX3, ZFP36L2, ZFR, ZFY, ZHX1, ZIC3, ZMYM5, ZMYND11, ZNF148, ZNF207, ZNF337, ZNF385D, ZNF462, ZNF503, ZNF607, ZNF618, ZNF703, ZNF804B, ZNRF2, ZRANB2, ZZZ3
Column: pgen.1011729.s011.xlsx-Sheet1-Unnamed_3

Genes (500): AADAC, ABCC6, ABHD10, ABI1, ACBD5, ACER3, ADAM17, ADAM23, ADAMTS5, ADCK2, ADRA2C, ADSS1, AGPAT3, AIG1, AKAP5, AMER2, ANAPC10, ANAPC13, ANGPT2, ANKFY1, ANKRD12, ANKRD17, AP2A2, APOB, ARHGAP11A, ARHGEF26, ARHGEF6, ARID1B, ARID2, ARSL, ARV1, ASXL2, ATAD2B, ATP11B, ATP13A3, ATP1B1, ATP4B, ATXN10, ATXN1L, ATXN2, AUH, B4GALT6, BACH2, BBS5, BDNF, BEAN1, BICC1, BRAF, BRSK2, BTBD8, CA13, CALB1, CALHM2, CAMSAP3, CAPN7, CAPRIN1, CBFB, CBLL1, CCDC149, CCDC171, CCNC, CD200R1, CD200R1L, CD274, CD36, CDH11, CENPU, CEP135, CEP350, CERKL, CERT1, CFAP90, CFL2, CFLAR, CGGBP1, CHIC1, CHRM1, CHRM2, CLINT1, CMPK1, CNOT2, COL19A1, COMMD5, COX20, CPLX1, CRABP2, CREB5, CRIM1, CRYL1, CTNNA3, CTXN3, CUL1, CWC22, CYB5R3, CYFIP1, CYP27A1, CYP8B1, DCAF7, DCTN4, DCX, DDB2, DDT, DENND5A, DEPTOR, DESI2, DGKB, DKK2, DLG5, DNAJB4, DNAJC12, DPP7, DPY30, DRD5, DSCC1, DSP, E2F7, EBF1, EDAR, EDEM3, EEA1, EEF1AKMT1, EEFSEC, EGF, ELK4, ENO4, ENTREP2, EOGT, EPB41L4A, EPC1, EPHA6, ERLIN2, ETNK1, EVI5, EXOC6B, EYA1, FAAP24, FAM107B, FAM117B, FAM120B, FAM133B, FAM219A, FAM89A, FAR1, FBXO11, FBXO25, FBXO31, FBXO32, FDX1, FGA, FGF6, FHL5, FMN1, FNDC10, FOXO6, FREM2, FRRS1L, FRS2, FUBP1, FYN, FZD5, FZD6, GABPA, GABRA2, GABRG1, GALNT15, GART, GAS2L3, GAS7, GDE1, GID8, GJA8, GLIS1, GLS, GNB2, GPD1L, GPD2, GPM6B, GPR12, GPR161, GRB14, GRIA2, GSAP, GTF3C5, H3-5, HECTD2, HGF, HMGCR, HNRNPAB, HRG, HS1BP3, HSP90B1, HSPA8, IDE, IKBKE, IL17REL, IL20RB, IMPG1, INO80, INO80D, INSYN2B, IPMK, IPO7, IQSEC1, IRAK2, IRAK4, ITCH, ITGB8, ITGBL1, JAK2, JAM2, JPH1, KCNB1, KCNMA1, KDSR, KIAA0232, KIAA0930, KIF15, KIF21A, KIF3B, KLF6, KLHL28, KLHL31, KLHL9, KMT2C, KPNA3, L3MBTL3, LAPTM4B, LATS2, LCLAT1, LEPROTL1, LIG4, LIMCH1, LIN7A, LMLN, LMO2, LMO7, LPCAT2, LRRC8C, LRRK2, LSM11, LYPLA1, LZIC, LZTFL1, MAEL, MAK16, MAPK1, MARK3, MBNL2, MCUR1, MED18, MED22, MEF2C, MEGF9, MIGA1, MIMS1, MLC1, MLLT3, MRPS33, MSRB3, MTF2, MTOR, MTUS1, MYO3B, MYZAP, NAA50, NALF1, NALF2, NAMPT, NCAM1, NCBP3, NDNF, NDUFS6, NEU4, NF1, NFKBIZ, NKD1, NMNAT1, NMU, NPAS3, NRAS, NTMT2, NUAK1, NUP50, NUP58, OARD1, OC90, OSBPL11, OSBPL3, OTUD7A, OTULINL, PAK2, PANK4, PARK7, PASD1, PAX2, PCBP2, PCDH18, PCDH20, PCGF3, PCGF5, PCNP, PCSK5, PDE6C, PDZD11, PELI1, PENK, PGR, PHC3, PI4K2B, PIGR, PIK3R4, PIM3, PITPNC1, PITRM1, PJA1, PLA2G15, PLEKHB2, PM20D1, POMGNT2, POU3F4, POU6F2, PPFIBP2, PPM1D, PPP1R15B, PPP1R8, PRICKLE1, PROK2, PROX1, PROX2, PRRC1, PRRG4, PSCA, PSMA7, PTER, PTN, PTPRZ1, QSER1, RAB11FIP4, RABEP1, RAD51B, RAP1A, RASA1, RBM18, RBM20, RBM25, RBM27, RBPJ, RBSN, RELN, REV3L, REXO4, RFESD, RHOJ, RHOT1, RLIM, RMDN3, RND3, RNF111, RNF19A, RO60, ROM1, RORA, RRAS2, RUNX1T1, SACS, SBK3, SCAF8, SCIN, SCN2A, SEC24D, SEM1, SERAC1, SERINC5, SFPQ, SFRP4, SGCB, SGK2, SGSM2, SH3PXD2B, SIRT1, SLBP, SLC12A2, SLC1A2, SLC24A2, SLC25A3, SLC38A11, SLC41A2, SLC44A5, SLC45A4, SLC4A10, SLC6A6, SLC7A11, SLC9A3, SMAP1, SMNDC1, SNAP23, SP3, SP4, SPICE1, SPOPL, SPRY3, SPRYD7, SRGAP1, SRGAP2, SRM, SRSF1, ST8SIA2, STEAP2, STIM2, STK17B, STK26, STOX2, STRBP, STS, STXBP5, SUSD6, SYNE3, SYNGR3, SYNM, SYNPR, SYNRG, SYPL1, SYT11, SYT14, TAF2, TASP1, TBC1D12, TBC1D15, TBC1D22B, TBC1D32, TBC1D8, TCF12, TDRD1, TEAD1, TENT2, TFDP2, TGM2, THAP12, THNSL1, THRB, THSD7A, TLL1, TLR7, TM9SF3, TMEFF2, TMEM140, TMEM161B, TMEM163, TMEM263, TMEM33, TMEM37, TMEM39B, TMEM41B, TMEM47, TMEM63A, TMEM65, TMEM97, TNFSF13B, TRIM37, TRIM66, TRMT13, TSC22D2, TSHZ2, TSHZ3, TTC33, TXLNG, UBE2D3, UBE2W, UBXN7, USP25, USP6NL, USP7, VASH1, VKORC1L1, VPS13C, WASF3, WEE1, WNT16, WTIP, XIAP, XKR6, XRCC5, XRN1, XYLT1, YTHDF1, YWHAE, ZBTB38, ZBTB43, ZBTB44, ZBTB46, ZDHHC17, ZDHHC2, ZDHHC6, ZMYND11, ZNF106, ZNF365, ZNF385D, ZNF488, ZNF608, ZRSR2
Column: pgen.1011729.s011.xlsx-Sheet1-Unnamed_4

Genes (11): ADH4, ATP6V1B2, CBFB, GABPB1, GPIHBP1, HIC1, HSPE1, MAFF, NEU4, PLEKHG4, TM6SF1
Column: pgen.1011729.s011.xlsx-Sheet1-Unnamed_5

Paper: PMC12753083
